Source: Rummagene, which extracts columns of genes from supplementary tables. Genes are given as human symbols even where the study used another organism, and not in the table's order.

Genes (9): FXN, LARS2, NRF1, PDX1, PHB2, TFAM, TFB1M, TFB2M, UCP2
Column: cells-14-01861.nxml-Table_1-Gene_Symbol

Paper: PMC12691418
